Paper: PMC12248661
Gene lists read by software from the paper's tables and supplementary files (Rummagene). Names were converted to human gene symbols, whatever the organism studied; row order is not kept.

Column: cells-14-00986.nxml-Table_1-Gene_Symbol
Genes (12): CCNA2, CCNB1, CCNE1, CDC25C, CDCA2, CDK2, CDKN1A, CDKN2A, CDKN3, GAPDH, PCNA, PLK1
